Paper: PMC7900654
Gene lists read by software from the paper's tables and supplementary files (Rummagene). Names were converted to human gene symbols, whatever the organism studied; row order is not kept.

Column: 41422_2021_476_MOESM13_ESM.xlsx-motif_summary-RBP; 41422_2021_476_MOESM8_ESM.xlsx-Source_of_CLIP_data-Table_S1_Quality_control_of_icSHAPE_sequencing_data_and_source_of_CLIP_data_for_PrismNet_model_training_Related_to_Figs_1-2_S1-3
Caption: component to the nucleotide code (“P” for paired; “U” for unpaired; Supplementary information, Table **S6**)  Table S6
Genes (166): AARS1, AATF, ABCF1, AGGF1, AKAP1, AKAP8L, ALKBH5, APOBEC3C, AQR, ATXN2, AUH, BCCIP, BCLAF1, BUD13, CAPRIN1, CDC40, CPEB4, CPSF1, CPSF2, CPSF3, CPSF4, CPSF6, CPSF7, CSTF2, CSTF2T, DDX21, DDX24, DDX3X, DDX42, DDX51, DDX52, DDX55, DDX59, DDX6, DGCR8, DHX30, DKC1, DROSHA, EFTUD2, EIF3D, EIF3G, EIF3H, EIF4A3, EIF4G2, ELAVL1, EWSR1, EXOSC5, FAM120A, FASTKD2, FASTKD4, FBL, FIP1L1, FKBP4, FMR1, FTO, FUS, FXR1, FXR2, G3BP1, GEMIN5, GNL3, GPKOW, GRWD1, GTF2F1, HLTF, HNRNPA1, HNRNPC, HNRNPD, HNRNPF, HNRNPK, HNRNPM, HNRNPU, HNRNPUL1, IGF2BP1, IGF2BP2, IGF2BP3, ILF3, KHDRBS1, KHSRP, LARP4, LARP7, LIN28A, LIN28B, LSM11, METAP2, METTL14, METTL3, MOV10, MTPAP, NCBP2, NIP7, NIPBL, NKRF, NOL12, NOLC1, NONO, NOP56, NOP58, NPM1, NUDT21, PABPC4, PABPN1, PCBP1, PCBP2, PHF6, PPIG, PRPF4, PRPF8, PTBP1, PUM1, PUM2, PUS1, QKI, RBFOX2, RBM15, RBM22, RBM27, RBPMS, RO60, RPS11, RPS3, RTCB, SAFB2, SBDS, SDAD1, SERBP1, SF3A3, SF3B1, SF3B4, SLBP, SLTM, SMNDC1, SND1, SRRM4, SRSF1, SRSF7, SRSF9, SUB1, SUPV3L1, TAF15, TARDBP, TIA1, TIAL1, TNRC6A, TRA2A, U2AF1, U2AF2, UCHL5, UPF1, UTP18, UTP3, WDR3, WDR33, WDR43, WRN, WTAP, XRCC6, XRN2, YBX3, YTHDF2, YWHAG, ZC3H11A, ZC3H7B, ZNF622, ZNF800, ZRANB2

Column: 41422_2021_476_MOESM13_ESM.xlsx-Motif_comparison_with_ATtRACT-RBP
Caption: component to the nucleotide code (“P” for paired; “U” for unpaired; Supplementary information, Table **S6**)  Table S6
Genes (44): AKAP1, CPEB4, CSTF2, EIF4A3, ELAVL1, FMR1, FUS, FXR1, FXR2, G3BP1, HNRNPA1, HNRNPC, HNRNPD, HNRNPF, HNRNPK, HNRNPM, HNRNPU, IGF2BP1, IGF2BP2, IGF2BP3, KHDRBS1, KHSRP, LIN28A, NONO, NUDT21, PABPC4, PABPN1, PCBP1, PCBP2, PTBP1, PUM1, PUM2, QKI, RBFOX2, SRSF1, SRSF7, SRSF9, SUPV3L1, TARDBP, TIA1, TIAL1, TRA2A, U2AF2, ZRANB2

Column: 41422_2021_476_MOESM11_ESM.xlsx-by_SRSF-Unnamed_2
Caption: exons that contain cell-type-specific binding sites in their 5′ splice sites (Supplementary information, Table **S4**)  Table S4
Genes (9): AARS1, DFFA, HSP90AA1, LRRC45, MCM3, RECQL4, SLC38A10, ST6GALNAC4, TTC38
